Paper: PMC8019902
Source: Rummagene, which extracts columns of genes from supplementary tables. Genes are given as human symbols even where the study used another organism, and not in the table's order.

Column: Table_2.docx-0-SUPPLEMENTARY_TABLE_2_EMT_RT2_Profiler_PCR_Array_results_for_84_EMT-associated_genes_following_CLDN1_knockdown_1
Caption: evaluate mRNA expression levels for 84 EMT-related genes in HEYA8 with CLDN1 knockdown ( **Supplementary Table 2**)  EMT RT2 Profiler PCR Array results for 84 EMT-associated genes following CLDN1 knockdown  Click here for additional data file
Genes (50): ITGAV, IL1RN, SERPINE1, AHNAK, TFPI2, VIM, RGS2, CAMK2N1, SNAI2, MST1R, KRT19, MMP9, MSN, TMEFF1, IGFBP4, GNG11, DESI1, SNAI1, TMEM132A, COL5A2, DSP, CAV2, MMP3, CDH2, WNT5A, FGFBP1, MMP2, TIMP1, TWIST1, SNAI3, COL3A1, VPS13A, SPP1, CALD1, STEAP1, FN1, BMP1, NUDT13, COL1A2, SOX10, CDH1, TCF4, TSPAN13, GSC, SPARC, WNT5B, FOXC2, OCLN, VCAN, ITGA5
